Paper: PMC9985309
Source: Rummagene, which extracts columns of genes from supplementary tables. Genes are given as human symbols even where the study used another organism, and not in the table's order.

Column: main.pdf-18-Crit
Genes (10): C12orf57 C2 C3 C4A C5 C6 C7 C9 MC3R MC5R

Column: main.pdf-19-Crit; main.pdf-22-Crit
Genes (8): C12orf57 C2 C3 C4A C5 C6 C7 C9
